Paper: PMC11393352
Source: Rummagene, which extracts columns of genes from supplementary tables. Genes are given as human symbols even where the study used another organism, and not in the table's order.

Column: 44321_2024_113_MOESM1_ESM.xlsx-Protein_quant-Gene_name
Genes (979): WDR12 DNAJA1 EEF1G NES GNG8 ERH NDUFS2 YWHAZ GNB1L LANCL1 HSD17B10 NUBP2 AIMP2 SLC25A22 UBXN1 RAB13 POLDIP2 PCBP2 DHX15 PSMA7 NASP PARP1 HBB COPA COPE UBE2D2 RDH13 SRM ZNF346 CPSF3 RACK1 LMNA HSPA2 SBSN CANX TRA2B DDX41 PDIA6 PRPSAP1 PDS5A DYNLL2 MAP4 MCM6 SRSF1 GTPBP4 RBM4 MRPS17 CRACD SGPL1 PITHD1 EEF2 APMAP THRAP3 RHOG PSMC3 MIF BYSL HSPA5 PPOX HSPA1B KIF21A SRRT RAB6B DUT HACL2 GPRIN1 MYO1B G6PD MYH9 LMNB1 CSDE1 UBE2I HCFC1 IGF2BP3 TOMM22 HACD3 RHPN2 RPS3 ALDH6A1 TUBA1A PSMD4 VAV2 FAHD1 DDX19B TRIP13 CHD4 TMPO FAM221A MAGEE1 RPS17 TSLIG3B ZNF706 BCLAF1 DSP RBBP4 KHSRP CFAP184 FSCN1 AGAP1 RSU1 CTNND1 TIMM50 ITPK1 SEC23B RPN1 MAP2K6 RAP1GDS1 GFM1 RBM22 SNRPC KPRP PRMT1 TRMT112 TAX1BP1 MFAP2 YARS1 VPS4A TXNIP SNRPE SERBP1 RPL38 RPS23 EEF1A2 CNN3 CBR1 FXR1 ZNF622 RPL15 SEC61B ATAD1 DCLK2 BPNT1 RPL10 GMPPB RPLP2 ARL1 RARS1 FECH YWHAG SHC1 ALDOA FKBP5 SPCS2 CDK1 AAMDC UQCRC1 ZC2HC1A FARSB DSC1 CTBP2 MARCKS PSMD2 UQCRFS1 RNF2 EIF2S3 TARS2 RPS13 RHOT1 PFKL PCBP1 LAMTOR4 GRHPR CKAP5 RANBP6 FASN CACYBP DDX1 NRAP ANAPC11 LRRC63 HNRNPF RPS29 GNB2 GNAI3 VGLL4 FEN1 PEG10 IDH2 BUD31 HDAC1 RTRAF CAD RASA4 BAG5 ILK SYT11 LYZ RHOA DYNLT1 PKN1 TSFM EIF2AK2 RHEB LSM14A ARF5 PRDX2 H2AC14 FHL1 DTX3 MYL1 EEF1A1 ARHGEF2 TECR NDUFB4 GTF2I TBCB NOL11 EIF4A1 RBM14 PRDX5 DNAJC7 PCBP4 TRIR TDRKH COPB2 PRKDC DIS3 ATP5MF RANBP1 ATP5F1B UQCR10 PPP2R1A CAPRIN1 ARNT RPL21 RPL14 ROMO1 ARL6 MTFR1L NUDT11 TUBB4B CTBP1 MTCH2 RTL1 ACAT1 ING3 MPHOSPH9 RHOC CRMP1 ANTXRL IL3RA CRKL SFXN3 UCHL1 SNW1 CGGBP1 AFG3L2 RFC3 SFXN1 HSP90AA1 TUBAL3 LAMA3 ATP5PB WASL PPIA FMNL2 ILKAP ACTB NUP93 RPL27A ETFB CHAMP1 DDX5 ATP5MG YY1 AZGP1 PPM1G GAP43 UBE2M FUBP1 POTEE DPYSL5 METTL26 RPL8 ZC3H14 GARS1 AAAS RAN H1-10 LRRC59 RPL23 TCAF1 SRSF5 C11orf96 GMPS BLMH VPS4B MYD88 SCEL ARHGEF1 RPLP0 SP1 PBK RPS9 CARHSP1 ZMAT2 PHOX2A EIF1 RPL24 DCAKD CDK6 ACBD3 EXOSC1 PCM1 CAND1 MPI QTRT2 STK39 RPS15A HNRNPA0 VPS35 STAT3 UBLCP1 ABHD12 RABL3 HINT3 RNF138 HSPA8 NONO GSTM4 HSD17B7 C1orf35 RPS10 COX20 NFIB SERPINB6 EXOSC3 TFCP2 NACA RPL18A HSPH1 GPX1 RPL36AL S100A9 ABCE1 SNRPF BUB3 HNRNPH1 LIMCH1 PPP2CA RPS25 PPP1CC GCLM CDSN GPD1L ATP5PO TPM3 PIP RPL34 CBS ARHGEF17 HSD17B12 CCS ARG1 VAT1 UBE2O POLDIP3 SF3B4 PRKRA KLHL1 CSPP1 NPM1 YWHAE COXFA4 SMAD4 MGAT2 POLR2H SDHA MSRB2 CCT8 MYH10 NDUFA7 FLNA DCTPP1 ELOB MOGAT2 PSMC6 SNU13 SNAP25 TCOF1 ACADM DDB1 IARS2 ATP5F1C FARSA MLEC ACTA1 FTSJ3 GPX4 MAT2A TSTD1 RPS8 ACTG1 LRRC8C PRDX3 ADAR SERPINB8 DHX9 PCBP3 SUCLG1 NUCLEOLIN EGLN1 NME1 MCCC1 ACAD9 YWHAQ CARMIL2 IARS1 NUDCD2 THUMPD3 DDX6 IMPDH2 RPLP1 CAPZA2 PPIL1 STK26 PTPN1 ATP5MK PGLS FBXO21 GORASP2 DDX39A MAP2K2 QARS1 HNRNPM GSTP1 NUBP1 RPN2 RPS12 RFC4 NSUN5 AASDHPPT CPAP DYNC1H1 KHDRBS1 UMPS CTSB PPA1 CLTC SNRPG LASP1 OXSR1 RPL13A MRPL33 SEPTIN6 PMCH CNBP CTPS1 SLC25A5 STRAP RPL7A DDA1 NKIRAS2 DARS1 RPS6 RFC2 AGPS SUCLA2 NUDC IMPA1 ARHGEF11 RPSA MYH1 PDF RPS14 SAFB NHP2 RPS19 THOC3 AP2B1 TRMT61B MYH6 PPM1A APRT RPL3 RPL4 ZC3H11A KIF22 CBX8 S100A14 GALK1 INA H1-6 RPS21 NAMPT MRPL14 FANCB BANF1 NUP160 VBP1 NDUFS6 CKM VGF GSR S100A8 MTHFD2 MAP1B PPP1CA ADAT1 PSMA4 PKN2 FOXRED1 RNMT NTPCR RCC2 RTCB NSF TUBB2B RPL6 GNA13 MRPS11 RPS4X RDH14 RNF114 BCKDHA PRDX1 GMPPA OSTC TFB2M SNRPD3 LONP1 ACTL6A EIF6 IRF2BP2 EPM2AIP1 DYNLL1 RPL28 ALDH7A1 NDUFA10 ITPA KIF5B HNRNPUL1 CCT2 PCLAF HSPA9 JPT2 FABP5 GSPT1 MT-CO2 MAP2 SLC25A24 PLD3 NSUN2 LDHB CISD2 SPRING1 KLC1 TES RPS24 MRPS12 POLD1 ARF4 SERPINB4 EPB41L5 DUSP23 DDX3X ADRM1 TK1 NDUFAF4 AGK GSTM3 PDLIM7 COPG2 PSMC5 AIFM1 CCT5 DZIP1L RUVBL1 MCM10 JUP DDC HSDL2 CSTB ZNHIT2 MRPL10 TXN RPL18 RHOT2 EXD2 NOSIP RAB1B RPL30 CALML5 RPS2 DOCK7 ANXA2 EWSR1 EIF5A LYPLA2 LYN LSM4 RPIA RAB21 MPV17 CIAPIN1 HNRNPC FYCO1 TOMM40 HINT1 RPL37A TIPRL NUMB ELF2 NCCRP1 SP2 ARL13B CBX5 ZNF787 PPP1R13B SLC25A3 HNRNPH2 CREBBP SLC25A13 TUBB4A ARL3 HHEX EPRS1 SF3B6 IDI1 RPS5 CFL1 SDHB SEPTIN9 LGALS1 RPS27 ATXN10 EEF1D MSH2 CSTA DCX ORC3 DDX47 TRIM4 TUBA1B CSE1L SAMHD1 MARK2 BOP1 ELAVL1 SRPRB LIMD2 U2AF1 RPL11 LDHA DAZAP1 NDUFV1 PKM MTHFD1L PHF6 AAMP ARF6 VDAC3 ARL8A RPL9 TCF12 PSMC2 PRPS1 GRB2 PPDPF RPL23A NELFA NR2F1 NUP153 PCNA RMI2 NUDT1 TUFM UBA2 DHX37 RPL29 RPS16 CSRP1 CDKN2AIP MRPS7 HSPB1 CPT1A COX7A2 SORD TCP1 DCD UNC93A GLCCI1 PTBP1 MTHFD1 PFDN6 DCLK1 MCM3 CCT7 DDX19A PTPN12 PDHB TRIM28 NFATC2IP NIT2 DNAJB1 HNRNPDL HNRNPD GSTM2 RPL17 SLC25A6 HADHA EIF2S1 TKTL2 CDC73 GSPT2 DSTN MAZ CCDC47 ENO1 UBL5 FN3K FHOD1 ZC3H15 RDH11 RBM8A PHGDH RASGEF1B PRDX6 MCM5 RNH1 ADNP H2BC13 HNRNPK IDH3B MRPL53 SLC25A11 HSP90AB1 INSM2 RPL13 CDR2L SLC25A48 UCK2 SLIRP TUBB8 CTSD SPOUT1 FUS ATP2A2 TUBB3 CBLL1 GAPDH GATD3 LDAH MDK ACTR2 DBH PGP MAPK1 SPRR1A COMT ACP1 GFPT1 CCT4 SH3PXD2B ZC3HAV1L RPS18 RPS7 IDH3G PARK7 SRP14 PDHA1 HPRT1 IDH1 LARS1 CDC42 NDUFA5 SMC2 SF1 RPL7 PNO1 AKAP6 VARS1 VDAC2 MCM7 RBBP7 GEN1 ARF1 TRIM52 PREPL HDLBP RPL19 FAF2 LSM5 CDK5 RPL31 NDUFS7 DET1 CNRIP1 NDUFC2-KCTD14 GSTK1 TACO1 PSMC1 SAMD1 SRSF3 SEC61G NUDT10 HSPD1 IK SRP9 ATP5F1A FUBP3 XRCC6 TRMT10C GPX7 PC METAP1 PKP1 PEX11B CAPZA1 RPS27A SERPINH1 XRCC5 PTPN11 CNP GNG4 FLYWCH2 XAGE1A ZPR1 RPS11 TUBB2A PTGES3 DDX17 CRIP2 SMAD3 SEH1L MCM4 RFC5 MARS1 SNRPN TUBB GRWD1 GSTA4 GDAP1 PCK2 DCAF11 RPL10A TCEA2 DPYSL4 PFKP STOML2 DAXX EIF4A3 NPEPPS TRMT1L CCNT1 GRPEL1 FARP1 AGPAT1 SURF4 RPS28 PSMD10 HDHD5 CBX3 DSG1 HSPA6 RHOB RAP1A WDR5 LUC7L3 EEF1B2 RUSF1 SMYD3 XPO1 LRPPRC ACOT7 CSRP2 HAT1 ECSIT NTMT1 RUVBL2 TUBB6 TAOK2 CARM1 FAM168B PFKM SPRR2A PPA2 LUC7L2 PRPS2 RPS20 TRMT2A CASP14 HADHB TARDBP RPS3A PAICS C8orf33 COPB1 PHYHIPL STMN2 PDXP PFN2 RPL32 CAPZB ARPC5 SCML2 GART XRN2 TTC9B SRSF7 SNX29 PFDN2 PCOLCE FN3KRP UGDH HNRNPA3 MSH6 CALD1 INTS13 ZRANB2 AHSA1 CYC1 ACTN4 MKI67 IDH3A RPL12 GSTO1 PSMG3 RAI14 PCMT1 RPL26 GNAO1 CCT3 BTF3 PPP2R2A PDLIM4 GNB1 MRPL37 GGCT HSDL1 L2HGDH FOXK2 BOLA2 DBN1 MYL6 CRIPT UQCRC2 AARS2 RPL22 SH2B1 RAB5B GNAI2 ABCC3 C1QBP WARS1 SKP1 UBE2L3 PPAT HNRNPLL ERI3 DPM1 LRRC47 EMD ATAD3A HNRNPU TCF4 H4C1 SEPTIN7 LIG3 SF3B2 GTF2B SH3GL1 IMMT CLPX SNRPD2 MLH3 EIF2S2 CISD1 FKBP8 RAC1 GNAS UBA1 LANCL2 PSMD9 PPP5C CAPN5 ENO3 MGST3 DPYSL2
